Paper: PMC8761677
Source: Rummagene, which extracts columns of genes from supplementary tables. Genes are given as human symbols even where the study used another organism, and not in the table's order.

Column: Data_Sheet_1.CSV--Unnamed_0
Caption: and RPL31, hepatitis C, influenza A, and ribosome (involving RPL9 and RPL31) (Figure 4D; **Supplementary Files 3**)  Click here for additional data file
Genes (333): CETN3, NDC80, MRPS28, SNX4, PRPF39, STARD4, HDC, CD69, IFIT3, TNFAIP6, AZI2, BLOC1S2, METTL18, ISG15, SAMD9L, FPGT, ZNF302, LRRN3, SUCO, KMO, BST2, BCLAF3, NCEH1, RAP2C, MASTL, COMMD8, GBP5, CGRRF1, PSMA2, NMD3, TRIAP1, MAP4K3, GIN1, GCH1, ARL13B, RPL26L1, RRM2, VBP1, ATP5PF, PDIK1L, TMEM126A, ARL14EP, GAPT, AIM2, COMMD3, MRPL15, ZNF222, MX1, GBP3, JCHAIN, EPS8, PLA2G4A, C9orf72, FAR1, UQCRQ, LAP3, ABCB10, IFI35, RIGI, NIPSNAP3A, PLSCR1, ZMYM1, HINT1, APOL6, HINT3, CHMP5, C1GALT1C1, POT1, TDRD7, ZNF22, RAB33B, CTSL, ZNF708, CALHM6, EMC2, PPIL4, COX6C, GBP1, BIRC3, GON7, ICOS, CRYZ, RPL9, TBK1, CD58, SLFN12, ZBP1, RPL22L1, NOC3L, SGO2, GPR65, KBTBD8, MRPL3, NRGN, VRK2, CLEC2B, PKD2, MTHFD2, FANCL, SNX14, ZNF684, SCOC, CASP5, PRSS33, CLEC4A, DBI, MRPL1, TIMM10, TNFSF10, RBX1, OAS3, SUB1, RBBP8, IMPA1, TRMT11, PSMA4, CLEC4D, ANXA3, ETV7, ANKRD22, CIAO2A, DPM1, COX7A2, HAT1, TMEM167A, LAMP3, EOGT, GMNN, TRAT1, CLEC12B, GBP4, BBS10, CMC1, OTUD6B, MRPL32, RECQL, IFI44L, PNPT1, GMFB, CSTA, NAT1, IFI6, EFCAB7, NUDCD1, CKS1B, CXCL10, RFLNB, CPA3, BPGM, CD52, EVI2A, LYSMD3, SERPING1, LAIR2, LAMTOR3, ABHD13, SMIM20, NFYB, IFI44, PDCD10, COXFA4, SNRPG, GLRX, CKS2, MS4A1, FBXO6, GZMA, MT-ND2, CAPZA2, CCL8, BATF2, SLIRP, LY96, MT1X, BAZ2B, RSAD2, SLC35A1, RPS7, IFIT2, ZCCHC2, OASL, MRPL22, RNASE2, TMEM123, COMMD6, NEXN, MT1H, EED, RTP4, TAF1A, TIMM8B, PARP9, ITGAV, PHF5A, COX16, SAMD9, S100A8, LMNB1, ATG5, CCL2, RIN2, TOMM5, IFI27, RPL39, RPS17, UTS2, IMMP1L, RWDD3, ZNF140, CLEC12A, TCL1A, KAT2B, CCRL2, GZMK, MRPL40, CASP3, SPARC, SLC38A6, LGALS3BP, C1GALT1, PMAIP1, SPATS2L, HERC5, ZNF184, YEATS4, OAS2, LSM7, SENP7, DHRS9, COX7C, GORAB, PTGS2, ITGA4, CLIC2, ZNF267, MRPL13, PSMC6, CENPW, AP1S2, GIMAP2, BORCS7, RRM2B, AKR1C3, DCPH1, IL18R1, SCLT1, IFIT5, IFIT1, MT2A, FAM8A1, NMI, ABRAXAS1, CHUK, TFEC, UBL5, USP18, ITLN1, EIF2AK2, RPS27L, STARD3NL, METTL4, NDUFB3, DDX60, LPAR6, C1QB, ATP5F1C, IFIH1, FMR1, COX7B, FCRL1, STAP1, MT1E, MS4A4A, CHAC2, GSKIP, EPSTI1, HES4, ATP5MJ, PRDX4, ZBTB16, CD72, CKLF, ZNHIT3, IRS2, BCL2A1, ZCCHC10, RPA3, TOGARAM1, DNAJC15, OAS1, SCO2, SERPINI1, TMEM256, C2orf76, NABP1, DPH3, RSL24D1, TMX1, MYH9, SIGLEC1, CMPK2, POLR2K, LY6E, TVP23B, XAF1, AGL, TNFSF13B, BTLA, TRIM6, TAX1BP1, ZUP1, CENPK, JAK2, ZBTB41, RPL31, TRIM22, MT1HL1, COPS2, KLRC3, NFU1, RPL34, TAFA1, DDX60L, IRF7, CMC2, SLC26A8, IL15, TP53INP2, TNFRSF17, TMCO1, TIGIT, PARP12, HAUS1

Column: fmed-08-719958.nxml--Unnamed_0
Caption: interactions. RPL9, RBX1, and RPL31 showed a relatively higher degree in the PPI network (**Table 2**)  Degree of proteins (top 10) in the protein–protein interaction (PPI) networkRPL9RBX1RPL31RPS7RPL34MRPL13MRPL1POLR2KRSL24D1MRPL15
Genes (10): MRPL15, POLR2K, RPS7, MRPL13, RBX1, RPL34, MRPL1, RPL9, RPL31, RSL24D1

Column: Data_Sheet_2.CSV--turquoise
Caption: A total of 252 key genes were screened (Figure **4**)  Click here for additional data file
Genes (834): PCMT1, GLDC, NUDT15, ST6GALNAC1, ACSL6, ERH, ATP1B1, GNMT, ERMN, MPZL2, ADTRP, ARHGEF10, PRIMPOL, MTX2, NTN4, THAP12, PFDN5, MACIR, ERO1A, CRISP3, CD180, FASLG, SDC4, CFH, GABPA, DNAJB14, TMA16, EID1, CHURC1, ANKRD13C, VNN1, SNX7, SRBD1, ZNF780A, CDC50A, ARFIP1, POLI, VSIG1, CDC37L1, LRRC69, SNX16, TSPYL5, CDKN2AIP, DACH1, PPIP5K2, CMTM8, MSMO1, FAM221A, GTF2E1, ZNF304, FHIT, ATP6V1G1, PLGRKT, FCHO2, TSLIG1, MALT1, PLEKHG1, TMEM176A, ENPP5, PPP1CB, TMEM176B, FAM3C, SLFN13, TBC1D15, ANKRA2, PAM, SHPRH, G0S2, TSPAN13, NUAK1, S100A12, PTBP2, HEATR5A, IFT25, CARD16, TNNT1, POC1B, NUP35, SRP19, CREG1, ARHGAP5, TMEM38B, CFD, ZBTB21, DYNC1I2, ZNF880, ANAPC10, LACTB2, CLEC4F, CISD2, ZFP57, ZNF195, DEFA4, ADGRE1, SULT1B1, KLHL15, CD19, MBIP, ARL1, UNC5CL, GPR183, PASK, SLFN5, ZNF320, UPRT, HSF5, RNF175, PIBF1, ALDH1A1, LPCAT2, HSPE1, PET100, ZNF273, NUSAP1, ZNF322, FAIM, SETD9, AP2B1, CHSY1, PIGC, PLEKHF2, TUBG1, CCNA2, ZNF595, ZNF763, XRN1, LGALS2, SERPINB2, BET1, SNRPF, ZNF792, UCHL3, IFT57, AIMP1, GSTM2, TKTL1, ATP8B4, CD24, CD79B, PHOSPHO2, ZNF600, IDO1, OLIG1, SLAMF7, NUDT2, KCNH8, TTC14, RBP7, MOB4, AHRR, GOLT1B, CES1, KLF10, SAMTOR, SLC47A1, TPPP3, CCDC126, FBXO5, CENPQ, LIG4, ZNF25, EIF1AY, NKIRAS1, GDPGP1, BTAF1, ESCO1, TMEM243, ZNF468, RRAS2, PCGF5, IGFBP3, PTPN4, RNF138, CCR9, AK6, SELENOK, FCRL5, VPREB3, GCSAM, CAMK4, EEF1E1, RNASE4, CEACAM8, N4BP2, IFT20, AK5, HEY1, HLA-DQA1, RGS1, SH2D1B, FAS, PSMG1, C5, ZWILCH, BBS7, DPY30, CASP7, HSP90AA1, ZNF84, CEBPE, RANBP6, KCNA3, BEX2, NFXL1, STRBP, ZNF354A, SLC39A10, ITGB3BP, CEP78, APOBEC3B, ARMCX2, SLC25A45, EMG1, ZNF383, FBLN5, KTN1, CXCL6, CLHC1, MTERF3, CAMP, CDC20, TMOD2, NDUFB2, NME8, CPOX, IKBIP, SYT11, RLIG1, KIAA1586, NLRP2, KBTBD3, C10orf143, TATDN1, ETNK1, SRP14, TCEAL8, MMP8, GOLGA8N, RAD51AP1, NXT2, DNAJB4, DNAJA1, MAP3K7CL, KIR2DS5, C21orf91, PLAG1, GPR174, TMEM128, C4BPA, PGAP1, NEFL, CD3D, PNPLA8, CCR5, UBA3, CCL23, TUSC1, HORMAD1, STXBP5, PKHD1L1, ASNSD1, MRPL50, CEP135, TMEM263, RPL7, EGR3, CCT2, PIP4P2, DNAAF2, SMARCAD1, CD36, FBXO8, LYPLAL1, TCEAL1, DACT1, TMEM212, MED7, TTC32, MDH1, LIPC, KCNN4, CLK1, TMEM170B, IL7, DCTN6, GLCE, KLRC4, SMARCA5, RPGR, ZNF665, RPL11, MMRN1, TEX30, MAD2L1, TMEM14A, C9orf40, EID2B, MAN1A1, TBC1D23, SPIN4, SNRPE, PFDN4, TRIM59, ZFAND1, ST3GAL6, NAP1L5, NDUFAF4, ZHX1, FAM3B, PRMT6, ZFP69, MEOX1, TRIM23, CLEC5A, BAG3, GPR137B, PDZD8, MS4A3, SLFN11, DRAM2, NR1D2, PRSS21, MICU2, OLFM4, DTX4, PKIG, H4C4, ENPP4, SMIM15, RELCH, CHN1, SS18L2, ZNF32, CDCA7L, RAB6A, TPRKB, STK17B, PRMT3, LIAT1, DEK, FGF13, SH2D1A, RCAN3, CD160, RNFT1, OLIG2, BCL11A, GADD45A, ZNF823, RAD54B, GPAT2, EIF3J, RB1CC1, ELANE, INSIG2, ATG4C, CXCR6, NRAS, PPBP, KLRB1, PLPP5, CD86, KLHL2, SLC37A3, SLC46A2, PKIA, JKAMP, EFR3A, HELB, SOCS5, MFN1, WASF1, ABHD17C, CLDND1, OLR1, SIRAL2, KBTBD7, MCEMP1, TIGAR, HSPA13, FAM110C, ARID4A, ARHGAP12, SNRPD2, ACADM, TOPORS, NAE1, GLMN, USP16, THAP2, SACS, CENPH, BOK, TIGD1, ANXA1, NEDD4, ZNF83, ERAP2, CYSLTR1, CPED1, EPC2, PTS, PNOC, MAN1C1, RLN2, AMDHD1, RIT1, TMEM272, MYOM2, GEMIN2, HACE1, CHI3L2, MRPS33, ANKRD46, CCDC146, DLGAP5, NINL, RFK, ANP32E, ARRDC4, SELENOM, C10orf88, PRKACB, ABCE1, RPL36A, SGMS1, CMTM2, RNASE6, SOX8, CXCL8, ANKRD12, HOOK1, PAPSS1, SNAPC1, CEACAM6, LDLRAD3, HAUS3, FBXO30, HEATR3, MZB1, VSTM1, DCLRE1A, PUS7L, HCFC2, ERV3-1, ZNF117, C1QC, KIR3DS1, BBS12, CLC, SDHAF3, FKTN, TRAPPC13, NET1, SLC16A14, S100P, CCR10, CRTAM, UQCRB, TMEM68, MORC3, CEBPZ, ZBTB1, CST7, RPL35, MIB1, TXNDC9, STXBP3, P2RY10, SDHAF4, ATL1, DSP, TTC33, FAM169A, SPNS3, DMAC1, CDC7, HECW2, COQ5, KDM5D, JAKMIP1, ANK3, LILRA3, NME7, GPN3, RWDD1, CEACAM21, ASF1A, P2RY12, SGPP1, UBE2Q2, RPL27, RPS4Y1, MICU3, ZNF23, SNRPD1, LSM8, CUBN, MRPL48, GGH, TTC39B, ANKRD36B, MS4A6A, HMMR, SLPI, MINPP1, ACTR6, MOB1B, NCAPG2, MCTP1, MRFAP1L1, ATP5MG, C12orf57, BLNK, ZC3H12D, LTF, MAL, KRCC1, CASP6, USP9Y, ALDH8A1, ZNF26, UBXN8, RAB39B, PCLAF, EID3, SFR1, SMCO4, PTPRM, ACOT4, RP2, ZNF367, GNPDA2, CYP1B1, EZH2, HLA-DRB4, ITM2A, VAMP7, GK3, CCDC66, SLC22A16, GSDME, BEX5, RMI1, HP, FERRY3, GSTT1, EIF3H, ZNF230, LCORL, LRIF1, EXOC8, GZMH, ZFP3, ATP5MK, DYNLT2B, MRPL42, MAP4K5, MTPN, ACYP1, ATP10D, WDR5B, NOP58, DZIP3, RIOK2, SPAST, FASTKD1, INTS2, HENMT1, MSH2, HLTF, KRT72, TXK, PPIL3, TIPIN, PTTG1, VNN2, DNAAF11, SCML1, ANKRD49, THEMIS, GPR18, HSCB, SPINK2, FCER1A, FZD6, RWDD4, SMC6, CACNA2D3, GGTA1, PARP8, WDFY1, IL18, ACCS, SAMSN1, ACOT13, ACSM3, PARG, GPR34, CCNT2, CD226, RCAN2, LTC4S, TMEM200A, CEP57, GRAMD1C, SVIP, TSNAX, SRP9, TXN, RRP15, BORA, PCDH9, TUBB6, CD200, ZNF300, FNBP1L, MYL6B, TLR10, DCK, CLEC10A, ZNF43, ZNF658, LSM1, SWAP70, UHRF1, CTSG, IFRD1, CLEC2D, PTGER2, ZG16B, IL5RA, GPRASP1, APPL2, MACROD2, KIF21A, NAP1L2, ANGPTL6, TMEM156, TMTC1, SSB, CAT, ZBTB6, S100Z, ZNF420, PEX6, LSM5, MARCHF1, NELL2, SLC30A9, BANK1, NT5C3B, SHTN1, FGD4, GPR82, EXTL2, TRMT10C, KLRF1, ZMAT2, BTN3A2, LRRN1, SLC19A2, GIMAP7, ATAD1, RPS24, SELENOT, SLC25A43, TAF7, CEP120, WDR43, NUMA1, RNASE3, SLC15A2, DDIAS, MTMR6, PPP1R14A, BTBD3, IER3IP1, VRK1, VAMP4, ZNF404, VMP1, HLA-DPA1, ZMAT1, SNX2, NEDD1, PTPRN2, SS18L1, NXF3, UBE2T, SPOPL, SCN3A, PLA2G4C, TNNI3K, CCDC18, LRRK2, COX14, SUCLA2, WWP1, PYHIN1, KPNA5, LXN, PDHX, ZNF57, DUSP2, SETBP1, AIDA, PGGT1B, FEM1C, HERC2, ST6GALNAC3, BIRC2, ETAA1, SPAG1, HPGD, OR7D2, KIF11, TPD52, OXSM, DYNLT3, DOK7, SLAIN1, ALOX15, SLC25A46, NR3C2, NDUFA5, DSC1, KYNU, ABHD3, ARRDC3, BOLA3, ABHD10, SMIM30, DNAJB9, SOWAHC, GPR171, GTSF1, PIGA, RGS18, TAFA2, PSTPIP2, NAP1L3, TIGD7, GTF2B, OPA1, ZNF571, P2RY14, PLA2G7, NSMCE2, ZFP62, C1D, TMEM14C, HOXA1, PTX3, ZNF879, PTPN22, CDK8, YAE1, ANKRD55, RPL41, GPR160, TSPAN2, MCEE, STYX, TMEM255A, CFAP36, KCTD9, NFE2L3, ESF1, CD96, CFAP418, CCPG1, EBF1, F8, MKKS, STK38L, ORC4, ZDHHC23, PDK4, CPVL, ZNF680, USP53, DYNLT1, ZWINT, CMTR2, ZNF439, PAK1IP1, PAGE2B, DBF4, KLF4, SLC5A10, RSRC1, MUC8, RBIS, PAIP1, CD3G, CRBN, ITPRIPL1, TBC1D4, SMC2, MS4A7, XRCC4, MEIS2, FCRLA, IFNG, RCN2, SYCP2L, ZNF14, SPTSSA, HLA-DQB1, PARP15, THAP1, IL18RAP, PIGF, ZDHHC2, PRTFDC1, PLGLB2, ACP5, EIF2A, MS4A14, TDRD9, GSTM3, CCR6, SUCNR1, ABCB4, ARGLU1, HDDC2, CWC22, FOLR3, C17orf58, NEK7, TOX2, BEX4, ZNF566

Column: Data_Sheet_2.CSV--DEG
Caption: A total of 252 key genes were screened (Figure **4**)  Click here for additional data file
Genes (87): USP18, SPARC, PARP12, IFIT2, MT2A, IFI6, RFLNB, NRGN, MT1E, OAS3, CCRL2, ZBTB16, BPGM, ETV7, MT1HL1, SIGLEC1, BATF2, TIMM10, IFIT1, GBP5, GBP1, IRS2, LRRN3, MT1H, RSAD2, PLSCR1, GBP4, IFI44, IFI35, SAMD9L, PNPT1, HDC, OAS1, HERC5, FBXO6, IFIT5, NEXN, CCL2, RIN2, TP53INP2, HES4, APOL6, DHRS9, ZCCHC2, MX1, CCL8, MYH9, SERPING1, DDX60L, PARP9, LY6E, AIM2, TDRD7, CXCL10, PRSS33, LAP3, CPA3, EIF2AK2, MT1X, OASL, IFI44L, BST2, SCO2, TNFSF10, LGALS3BP, IRF7, TNFSF13B, OAS2, TRIM22, TRIM6, EPSTI1, ZBP1, IFIH1, XAF1, SLC26A8, CMPK2, IFI27, MT-ND2, SPATS2L, DDX60, ISG15, IFIT3, SAMD9, LAMP3, RIGI, MS4A4A, RTP4

Column: Data_Sheet_2.CSV--turquoise_DEG
Caption: A total of 252 key genes were screened (Figure **4**)  Click here for additional data file
Genes (246): NFU1, NIPSNAP3A, RPS27L, ARL14EP, PDCD10, GMFB, TRAT1, ZUP1, RNASE2, NCEH1, STARD4, LY96, NAT1, C1GALT1, ATP5PF, TAF1A, MRPL3, CIAO2A, COX6C, POLR2K, PDIK1L, ZNF140, ZNF267, RWDD3, ICOS, TOGARAM1, BCL2A1, IL18R1, TOMM5, RAB33B, MRPS28, CASP5, GIN1, ZNF184, JAK2, EPS8, PSMA4, HAUS1, C9orf72, CENPW, C1GALT1C1, TMEM123, SUB1, UQCRQ, ZNHIT3, TMEM167A, DPM1, CLEC12A, SLC38A6, FPGT, NDC80, RBX1, SMIM20, FANCL, CKS2, ZNF22, SUCO, RPL22L1, AKR1C3, ITLN1, BORCS7, MRPL40, ATP5F1C, HAT1, TCL1A, CLIC2, FAR1, CKLF, GORAB, TMEM256, NFYB, PMAIP1, SNX14, DCPH1, EED, GBP3, EMC2, NABP1, SNRPG, COX7A2, TNFAIP6, GMNN, ZNF302, MAP4K3, MRPL1, TMX1, CRYZ, ZCCHC10, RBBP8, NOC3L, SENP7, KLRC3, COMMD3, RSL24D1, COMMD6, PRDX4, CGRRF1, RPS7, SERPINI1, GIMAP2, ATG5, ATP5MJ, MRPL22, YEATS4, CLEC4A, PPIL4, GZMA, RAP2C, COX16, BCLAF3, FCRL1, SLC35A1, S100A8, NDUFB3, TRIAP1, CSTA, OTUD6B, CASP3, IMPA1, IL15, LYSMD3, RRM2, TIGIT, CHAC2, STARD3NL, LPAR6, NMI, RRM2B, FMR1, RPL9, COX7C, SCLT1, BIRC3, STAP1, PSMC6, MRPL32, GON7, BLOC1S2, GSKIP, AZI2, AGL, ABRAXAS1, PSMA2, ZNF708, CHUK, GZMK, C1QB, GCH1, LMNB1, GAPT, CMC1, HINT1, EFCAB7, TIMM8B, ZMYM1, CAPZA2, CLEC12B, SNX4, CLEC4D, LAMTOR3, PLA2G4A, RPL39, BBS10, CTSL, MASTL, COMMD8, TRMT11, DPH3, UTS2, TFEC, ARL13B, KAT2B, SGO2, SLIRP, RPA3, CHMP5, MRPL13, METTL4, TBK1, ITGA4, RECQL, ABHD13, C2orf76, BTLA, POT1, SCOC, LAIR2, DNAJC15, AP1S2, COX7B, JCHAIN, RPL34, PHF5A, IMMP1L, CD52, VRK2, HINT3, RPL31, DBI, SLFN12, ANKRD22, TVP23B, METTL18, BAZ2B, VBP1, COPS2, LSM7, KBTBD8, NMD3, NUDCD1, COXFA4, ZBTB41, RPS17, CD58, EVI2A, PKD2, CENPK, ITGAV, TNFRSF17, ZNF684, CETN3, PTGS2, RPL26L1, UBL5, CALHM6, KMO, EOGT, CD69, MRPL15, TAFA1, MTHFD2, ABCB10, CKS1B, MS4A1, FAM8A1, GLRX, TAX1BP1, PRPF39, CD72, CLEC2B, GPR65, TMCO1, TMEM126A, CMC2, ZNF222, ANXA3
